Paper: PMC7933519 (part 2 of 7)
Gene lists read by software from the paper's tables and supplementary files (Rummagene). Names were converted to human gene symbols, whatever the organism studied; row order is not kept.

Column: Table_4.XLSX-4o-Unnamed_2
Caption: sprint exercise 30 min post and 24 h post exercise, identified 7,844 significant DMPs (**Supplementary Table 4a**)  Click here for additional data file
Genes (2458): KRT8 TRAPPC12 CADPS TP53BP2 DNM2 SBF2 TBC1D2B NPHP4 SPDYA FLACC1 PC P2RY6 CENPU ABLIM2 RORA NEU4 EIF4E ARRB2 SLC7A9 PTPRG EPB42 MCL1 NR2F6 L3MBTL2 TP53 ZFAND5 SPRED2 KCNQ1 ACSS1 ZNF114 PLXDC2 TCEAL2 FCER2 CDON ITGA3 KMT5A ARHGEF7 PTPN3 PPP1R12B NABP2 BAIAP3 TENM3 EYA1 WWP2 BCL3 ZNF785 MGRN1 PKN2 FNBP1 JAZF1 BLNK PDHX HDAC7 VCAN AGPAT4 KCNIP1 CEACAM6 ZBTB14 ADAP1 ARHGAP26 CFAP52 RTN1 JUP VPS54 MRPL1 CCDC86 HSD3B7 NELFB MOB3B NOLC1 OCA2 TSC2 JADE2 RIOX2 TBC1D16 RPS6KA1 PDCD10 GTF2E1 MAP3K4 RANBP6 CTDNEP1 ACTR3 FBXO25 VAV2 COL14A1 WDR45 ZMYND15 SYNM LGR5 TCAF1 TUBGCP4 TTI1 WDR91 CCT4 PSMC5 HIRA EMILIN1 CD300A RAB1B GPC3 CENPA ARHGAP17 AATF STARD10 WDR25 LOXL3 ARHGEF10 EIF3L CDC27 DESI2 MYO7A PDCD1 PPP2R3A MED4 CGGBP1 DLD IQCE COX15 ROR1 PFKP ZNF133 GCC1 DNAH14 LMO3 SEC24A HTR4 GRM5 MARCKS RIC8A ZMIZ1 MX1 NPL MTMR3 ELOVL5 COL16A1 LRP12 HIRIP3 ROR2 RLF CDK5 ZC2HC1C NXF1 KAZN NPAS3 CDK13 DDX54 SRI MYO1H IL10RA MYH11 YPEL5 NOXA1 MAPK8IP1 TAX1BP1 ACTR6 ABL1 ARMC8 YWHAZ WDR5 AHR POMP ANKRD44 SLC27A1 P3H1 PHETA1 CLDN1 TSKS SRP54 KAT6B MAP3K10 FAN1 SEMA4B DDX31 SRCIN1 EGFR FOXD3 SREK1 TTC32 EPHB2 COIL ABLIM3 L3MBTL1 CFAP418 MTSS1 FURIN PDE2A FSTL4 POLE GRB10 MAP6 BRMS1 DDAH2 MPHOSPH10 RBM12B USP15 GSN MRAS NLGN4X XPC TIMM22 FOXA2 DUSP3 VAPA PGM2 DCTN2 TRIP12 ZFP64 RRM1 PHC2 CLDN22 ANKRD26 DLC1 ATP6V1G1 SMG6 SMPD3 SRSF3 AQP5 IKZF2 ZNF449 PINX1 WDR27 MIEN1 SENP7 ORAI2 DAXX GPD1L PSMB9 CTNNA3 GCN1 PROM1 PICK1 CFAP58 MAP2K1 NGEF FSTL3 TIMM8A PALLD TDRD7 TNFRSF11B GNPTAB TBC1D24 AGR2 CASQ2 PLSCR4 CHFR KPNB1 WEE1 PRKCH RRS1 ARHGEF37 COL1A1 RXFP1 UBAC2 SEMA3G PAK5 SLC26A9 ZBTB17 AP4E1 CXADR CRTAC1 HECW2 SH3BGRL2 NUP58 GORAB NEK6 HMGN3 BRF1 IFT54 RSL24D1 ZNF433 NDRG1 LAG3 NSD2 LARP7 IDUA MAST1 YIPF1 ETF1 COL11A2 PBX4 IHH LYZ WDR5B SNTG1 TIPRL CRMP1 GRK5 MECP2 SP4 GPANK1 DENND3 EIF1AD WNT7B DNAJC11 UGGT2 FHIT CDK14 MTNR1B OLA1 FNIP2 GAREM1 ZKSCAN7 CCSER2 PAICS TRIM27 HK2 SYNE2 MTMR7 CTF1 MAGI2 DSTN CLDN12 UHRF1 FABP1 PHACTR1 PPFIBP2 F12 BEX2 RAB3GAP2 MMP14 CLEC2A WDR20 MYL6B SHF DNAI1 PCLO TSSC4 TOM1L1 TAF13 PDE1A DALRD3 COPS7A LRCH4 ING4 CDKL3 LIFR RFX1 RABGAP1L CMTM7 SETD2 ATF3 ETV7 ARHGEF10L DLG2 RPS27A CARMIL1 POC5 RABAC1 KIF2A PLA2R1 PYROXD2 HMGCL STX11 GPRIN1 HSPA13 INPP4A GDF10 PLAT SCP2 CNTROB AP5Z1 SHROOM2 IRS2 CACNA1C SEMA6D MFN2 MCIDAS MGST2 TBC1D22A PHF7 UBE2D3 CALCR HACL2 SAXO1 ZNF830 SERPINB8 TES ZFYVE28 DGKZ KIF20B GRPEL2 DIP2A SERGEF ARVCF SEMA4G TPCN2 LYPLA2 RGL1 RAB32 N4BP2 UGP2 U2SURP EPHA10 STARD13 SGK1 CAT ITGA6 TGFBI ELF2 PIN1 DDX20 DGKD KCNN2 MRTFA DMBX1 CAPRIN2 CCDC33 NR4A1 ATP10A RGS6 MIB1 ACACA INPP5A LLGL2 NR3C2 DNMT3A SSB CAMK2G MVB12B BOLA1 KDM2B PARP4 PTX3 ARHGEF4 OTUD4 UTP23 HDAC9 SLC29A3 MCM4 ASNS CCDC60 ZWINT E4F1 ARFGEF1 BCL2L2 FKBPL ZNF260 PPP1R3B TTC28 MECOM SOX10 MSI1 RNF216 DNAJB12 ZNF774 TENM4 FGFBP1 IGF2BP1 PARVA METTL9 ODAD4 ACOT7 TTYH1 GBA3 DENND1A ZMYND11 HMCN1 PRKCB CTR9 ZRANB3 SIPA1L1 TRABD2B CPNE1 SEC14L1 PSPC1 COG5 ESRRG NIPAL3 NET1 ATG13 SPC25 IL17RC PRPF40A PCDH17 DNA2 DAB1 RHOG HDAC4 FBXO5 MOBP CX3CR1 EPAS1 NKD1 E2F3 ZNF747 RALGPS1 PAX5 SNUPN TXNL4B SCIMP CLASP1 CLDN23 ABR RECK TRAP1 EPC1 PRDM10 PSMB7 GATA2 MXD3 ZCCHC13 UBE2A NAP1L1 PPL KCND3 TRIM13 B4GALT7 CYP1A1 LIMS1 PXYLP1 ZDHHC17 COL13A1 HOXB4 POP5 RPL21 CNTRL ARID5A CACNA1H SYNE1 IQCF3 SCARF2 LSM7 SLBP PSMA5 ICA1 MCM10 ZNF490 VSIG4 ESD STAT5A ZNF687 TCP1 SESN2 BANK1 ADAMTS8 XPO7 PLCB1 ARHGAP8 MACROD1 CAMK2A NTF3 TMBIM6 RPH3AL HACD2 WASL NEK8 ZFYVE9 CANX RAB26 TFEB PRCC IRAK1BP1 ABL2 PIK3AP1 GNAZ ERLIN1 AGBL1 HSD17B8 XPNPEP3 MAP3K3 CGNL1 MSX1 ADRA1A NFAT5 ZNF707 MGAT5B ATOH8 EED HMGCS1 KRT18 SH2B1 USP34 FRMD7 CDH12 DOCK4 EMC8 TCF7L2 HCN2 CUL1 BUD31 PELI1 RASGRF2 RPL5 PXMP2 CDC42BPB FGF1 UBA52 CTIF SGSM1 FUT8 CRB1 PTPRU GNA12 MBD3 WNT3A BDNF TESC FAM114A1 WDFY1 IL18R1 FERMT3 DOK4 GRB2 CCT2 KPNA6 UVSSA RAB11FIP4 SLX4IP MTX2 RIPK4 CDH4 CTBP2 HCLS1 PRICKLE1 ANKRD13B FAAH DUSP22 FOSB CASP6 CEP95 EXD2 ATXN7L3 DSP PRR5L MTCH1 ZNF148 TLN2 DCN RPS15 PODXL ZNF337 SHANK2 EPS8L2 EPB41L4A TMEM126B AFF1 CYTH3 NCOA2 ZC3HAV1 PLCB3 CUL9 EHMT2 NDUFV2 CBFA2T3 EEF1D PNN PSME4 MCF2L2 SMOC1 NCAPH TRIM7 HNRNPR CSNK1G2 TAOK1 DNAI3 ELMO1 MAPKAPK2 PTPN1 ZMYND19 MAT2B ITGAM TLE2 FAM168A RBPMS LINGO1 DNAJB4 PPM1K GINS2 BBS1 KCNH3 SCLY WNT6 CCDC6 SLC16A11 UBR4 KLHL23 EPM2A PID1 NTRK2 NCALD ELOVL7 DROSHA COTL1 CAPN10 OFD1 CUTA METTL18 LTBP4 SLIT1 EXOC4 CDH23 VPS18 VSTM2A OSBPL3 CALCOCO1 SDC1 BLTP3A LMX1A RMND5A PDLIM5 NAP1L4 RUNX2 SUN1 PGCKA1 OSGIN2 SEPHS1 CHN2 KRAS TRIP10 ZBTB22 SPARCL1 SMARCA2 SNX8 UBE4B MAPK11 TMEM100 RTN3 GNG12 ABCB9 FGF3 PRR16 SF3B3 BABAM2 CCAR1 NR1H3 SLC25A23 TP53INP1 POP7 VARS1 RPL6 IGFALS OPRM1 SGK3 SCAI ARID1B MYOM2 AKR7A2 FOSL2 GEM PAFAH1B3 DPF3 EBF4 SAC3D1 E2F8 DYRK1B PKM CAMK2B PLEKHG3 GRIN2A POLN SOCS6 CCR6 HSPB6 C1GALT1C1 MYOM1 ABLIM1 EBF3 CLPP HRG FOXP1 PDSS1 CACNG3 ZNF385A THUMPD1 BCAP31 HTRA3 ZNF69 GNB1 FKBP6 BSCL2 SNX6 FXYD4 CAST MOB4 BCL11A CACNA1D PTPRB INF2 PPP2R1A BCOR CLMN ZNF746 HHIP DOT1L DENND5B CTU1 CASR DCLRE1C ETNK1 DHCR24 STIM1 STAM SEC24D REEP5 INCENP ASCL2 DACH1 RSPO2 TIMM44 MEGF6 ARID5B TCOF1 NCOR2 TMEM11 CDKN2C CDC42BPA ADM BCL7A CACNA1G CREB5 RCOR2 PIP5K1A RECQL5 ECE1 RGS3 CD99L2 TAFA5 FYTTD1 IPO9 RUVBL2 TOR1B ITIH4 TRIB2 TCERG1 ERBB2 IL1R1 ANKRD49 ANKZF1 KCNMA1 TMCC2 MCRIP1 FGF2 IRF9 CCM2 UTP15 RPIA DOLK CCDC57 JUN PDE4D PCSK2 ANTXR1 XRCC6 PCSK6 MC2R FAP AHCYL2 GAS2 CRYBB2 PSD3 DYSF SOX5 VENTX DAZAP2 NCAPG2 FAM50B MAGEL2 FYRD1 RARA DPH2 ITGA2 USP32 CTSZ NFYB UFM1 CTDP1 NAGPA MEX3C TELO2 LPP RAPGEF5 IL20 KDM3A PMS1 SYT11 ZNF385C SCNN1B MGLL GGA1 POLQ LATS1 CMIP TSFM CLCN3 PRKN MIER2 CDH13 CCDC112 PPFIA1 INTS12 IFNAR1 GRAMD2B HEYL RAB4B ANK3 MYBPC3 DYNLT2B TBCD AGO2 BLVRA ADGRB2 KCNC1 PPID AP1M2 UNKL NCAPD2 BNIP3 ACKR3 USP21 DNHD1 NR5A2 PTRH1 ARAF CDK18 OBSL1 NME3 GBF1 TRIM25 PTK2B EGFL7 SH3BP5 SLC22A3 H2AZ2 CTTNBP2 HNRNPH1 TNNI1 SCYL2 TPD52L1 VPS36 MAP2K3 RPAP2 NMRK2 GFOD1 CNOT10 DOCK8 GGCT QPRT ITGB4 KEL FAM131B AIRE DSC3 POR DAG1 XPO6 FBXW11 LRP4 ENTPD1 SFRP1 NEBL B9D2 TRAF3 GRIA1 PAG1 PPP2R5D EDIL3 ZNF516 RFX2 GATA1 NRP2 CENPT ELL SEC16B TLK1 CLOCK DNTTIP1 EFR3B CLN3 UVRAG PIK3CD CANT1 CERS6 AICDA CDH22 EML1 DPF1 SYT9 RIN2 SESN1 ADAM9 FOXK2 KLHL15 AEBP1 ITGA9 TPST1 PKNOX2 DYNC1H1 ADCYAP1 GDPD5 COL7A1 IFT38 GPR61 GTF3C1 MORC4 EPG5 DNAJC27 SASH1 TMUB2 TRAFD1 POGK KIRREL3 COL23A1 KIF26A ARHGAP24 BYSL SERPINB6 ATP5MC2 DENND4A ZBTB48 MTMR2 POU3F2 FECH MYCBP2 MCF2L ARHGEF3 SYTL2 SIK2 BAG6 RSPO1 ENDOG CKLF ANKLE2 EPS15L1 PACS1 IQSEC1 CCDC47 TRIM17 BUB1B SAMD4A DUSP23 GOLGA1 NFASC BRD2 SPIRE2 ZFYVE21 PRMT2 DYNC1LI2 GGT7 LARS1 KANK1 PDGFB KIFC1 ADGRG6 FBXL20 USP5 DNAJC7 NEU1 SNRPE CINP HAP1 PRTN3 ALG8 RAB10 SCARB1 SMURF1 UNC13C BMP3 REEP1 KCNE3 MAD1L1 NTRK1 TIPE1 FAM76B GOLGA7 GTF2A2 ZNF34 RTN4 CCNL1 EIF2AK1 PRMT7 FAT1 RASGRF1 EIF3B BLTP1 LTBP2 CYTH1 POFUT4 CREBZF PTPRE PIP4K2C BCKDHB SH3PXD2B ANXA6 IQSEC3 CRTC3 ALKBH8 SUCLG2 DNAH17 ATXN1 MMP15 MUC5B UCN2 ZC3H13 GGT1 PMP2 CORO2B CISH FHL2 PAK2 FKBP4 SRP19 GLP1R LPA VASN TRAPPC1 LMNA PHACTR2 PPFIBP1 DCHS2 LDLRAD4 SLC2A1 SLC6A12 MAP1LC3A KALRN RAD52 PROCR SNPH GNPDA2 HSF2 MSC PPIE AFDN RAB25 ERCC6L2 ITGBL1 SPARC MCCC1 DR1 ERAL1 EIF3D PER3 MFHAS1 ADAM17 S100A8 MAL SEMA3A BCAS3 ASB4 MYH9 SLC8A2 ATG7 RARB METTL1 PTPRK SRP14 MPZL3 FZD9 RELN CNNM1 CD1D ERG LMNB2 RASSF6 MAPK4 SYNGR1 RGS1 CARD10 STOML1 FBXL5 SERINC1 ZBTB6 TEN1 PEX19 SOHLH2 TP53INP2 MAPK7 CALR DLG1 SH2D4A SH3RF3 LCA5 IGSF21 AGAP3 RFX4 LY6G6D CDC42EP1 UBE2S TEAD3 CAMSAP1 NR2E1 PSEN1 VAC14 GLRX3 SYT17 ALK KHDC4 SVBP LAT2 ACKR2 PEBP1 FTH1 TRAPPC6B PBX1 ARF6 TBX18 E2F5 CCL11 ARHGEF28 SCD REM1 SCRIB KAZALD1 KIF26B DBN1 CNGB1 CALCA LYPD1 MLN HIPK2 ARPP19 TNNC2 SMYD3 PTK2 TUFT1 ACTL6A PAX9 UBE2G2 CTNNBIP1 TSNARE1 CSNK1D EXT1 WRAP53 FKBP7 DDX3X PPM1F HIC2 RASGRP2 RASSF7 MYH10 DPP4 NFATC1 RPA1 RPS14 SERPINB5 RAB11B PLEKHA1 PRDM8 EIF4G1 NUMA1 KRTAP13-3 EHMT1 CDKN1A FOXN3 HDAC5 PPFIA4 EPHA2 TUBA1C GSK3B RGS14 ERC1 CIPC STRA8 ZNF296 ARHGEF18 ZDHHC16 PDLIM2 RHOBTB2 LZTFL1 ECH1 SGPL1 GFI1 CFB HOXC4 RRP1B SMC5 ZFHX3 FRMD4A CIRBP RALGDS MET PCK2 ARL8A SH2B3 IKBIP TRIM72 SNRPB2 EIF4A1 FRMD3 PLA2G6 TYK2 NRXN3 SATB2 C1QTNF2 GAN NCBP2 PEX14 ITPR2 ATP5F1A TTC23 MED17 ZNF101 CTNNA2 RAE1 AMOTL2 HOOK3 CD82 DNAAF19 PSRC1 CTDSP1 RARRES2 BCAR1 POLR1D EID2B ARID4B SLC25A46 MYO7B BRCA2 TRAF6 CRACR2A ATP11A ACTR5 NDUFAB1 KLHL35 PBLD ZNF398 FTMT PEBP4 LDOC1 SSBP3 ELOVL1 ELP4 ARL6 PRDM16 AKAP12 CACNG4 GDF6 STX7 TCEAL3 WDR1 NTNG2 NSMCE3 PLEKHA7 CNR1 USP3 PCM1 ANXA5 AP2A1 SKI CDK6 SHC4 MYF6 PFN2 RTN2 GDF9 SSH2 CASP1 CALHM1 TRIM26 HLA-DMB RASSF4 IPO11 A1CF ZFPM2 FMN1 PSMD6 PIP5K1C NTMT1 FHL3 PEX10 PLXNB1 HPCAL4 STX16 NACC2 COX5A MACIR EDNRB PRKCZ ZNF496 PPP1CC TANC1 LRP5 ZHX2 SMPDL3A SPINK1 ZNF425 TCF3 TEX10 PSD2 ILF3 PPT1 CXCR5 GRHL2 GTF2A1 PACS2 GABRB1 TNFAIP2 HLA-DQB1 RAB23 MAGED2 RRM2B CAMK2N1 LRP1 WIPF1 REEP4 ORC1 MTREX TRPC4AP UBTD1 MYO10 BBC3 USP28 CYLD TMEM237 DISP1 ELOVL3 KCNJ3 C1orf21 AKT3 TNFAIP3 AFG3L2 VMP1 CREBBP CHUK CPT1A DHX16 MFAP3L METRNL RBFOX2 AUTS2 PSME1 PLPP3 PTN TOR1AIP1 FIP1L1 ADCY6 CARHSP1 SLC15A5 RANGAP1 RANGRF P2RX4 DISC1 PDP1 SNTG2 ZNF180 GPM6A PRDX5 PREX1 HES7 FANCC APOC3 TRMT1 PTPRF EAF1 DIAPH1 KCNQ3 TSHR TBC1D12 RAD51D GLDN CLU WFIKKN2 ABCC4 SH3KBP1 AP2A2 CD6 ZNF423 BMPR1B WWOX RPS21 CACNA1I CDC50A PPP3R1 POLE2 APLP2 ALDH1A3 LMO4 SPSB1 PLCD1 CHCHD6 ULBP3 ZNF827 ULK3 SERPINE2 PRKCE DRC4 ATP2B1 TRPC6 SLC9A9 CD36 DOCK6 ANKRD2 STK16 SHH FGFR1 KCNC4 DHPS MCEE RALY DRAXIN RPP38 EML6 FNTA STRIP1 ZMYM5 PLEKHG4B ADCYAP1R1 GOT2 RYR3 CLIP1 WNT2B MADD KIF4A POLR1B ACP1 NUP37 CNIH4 FGF9 CRNKL1 ALDOA ZNF778 PEPD CCDC70 SCHIP1 NUDC MAZ FNBP1L RAD54L2 LILRB1 TIGIT KCNG4 CSDE1 DAAM2 ZFAND1 CDADC1 MAGI3 NPC2 APCDD1 SNRNP200 IPO4 C5orf22 GABRB3 MUL1 RIPOR2 GNAS LACTB2 CAMK1D PLXNC1 SIM1 CCBE1 MYO18B ADCY3 COL1A2 LSP1 RBSN PLCG2 BCDIN3D ITGB5 RCN3 MIOS C1D SLC12A7 EIF3A MLANA MAPK1IP1L SEMA3C PDZD7 GTF3C6 SVIL HMGCR KAT7 KDM2A HOPX PIN4 NAA35 PALB2 CDCA5 ABAT PIGT PALD1 MAGI1 RPL3 ANKFY1 KLC2 RANBP3L TRAPPC9 NUP214 GNB5 CEP44 RSL1D1 CCDC116 AP2B1 GLI2 RAB1A CPSF7 IL12A SRRM2 TAF8 TNS3 SH3RF2 RHOB ASIC2 OTULINL CCDC88C SON MRPL4 ALPK1 ABCG1 SCUBE1 ELANE MAML1 DLGAP4 COPG1 GREM2 DNAH1 CRYBA4 RBM10 LRRC59 ZNF501 LGR4 BAIAP2L1 TBCB TMTC3 DMRTA2 NSRP1 ESR2 MSH2 GAS7 HILPDA AZI2 IVD GRIK2 VAMP2 SYPL2 KCNQ5 CRIPTO SNRPN IGBP1 NEO1 TENT4A NTAQ1 TIMP2 CDC6 MARK2 CD109 CDX4 RXRA SLC22A11 PNMA2 COXFA4 PTH1R CCDC80 GLTP GATAD2A TRRAP ASCC1 TOMM40 PTCH1 ADARB1 MTMR14 NSD1 CHERP UBXN7 ETV5 CHD1L WNT1 RNF181 PGLS SIN3A SH3BP4 SPINK2 THAP4 WIF1 STRADA MIF SUFU TMEM216 ROPN1 E2F2 KIFC2 TAF2 KLHDC4 MED12 TUB SRP68 TP73 KIF22 CCNJL TPRA1 MID2 GRAP2 CPNE2 FBXO33 CAPN6 TTLL4 DCC PRPF8 SDR16C5 INTS5 DENND2A ZMIZ2 LHX4 DPYD BMI1 LOXL2 NRCAM LHFPL4 COPS4 KIF13B RGL3 CCDC102B PTGER4 PAX6 UXS1 SAE1 FBXL14 C19orf44 PAFAH1B1 SYT3 TUBB4B JAKMIP3 OGDHL STAT4 RALGAPA2 ELN TCIRG1 SUSD2 XTBD1 NME1 SOX1 S100B CTNNA1 GSPT1 SNTB1 SIM2 HLCS ITPR1 UGGT1 FBXL2 PARD6G PMEPA1 PPIL2 TLX1 NRGN KLHL6 PLAAT3 COG3 SARAF SPTLC1 PRKX ARHGAP4 DNAAF9 NUP62 SERP2 AIG1 WRAP73 LHX9 MYO1G ZFP36L2 MYSM1 BMAL1 UBR1 NUB1 MAP4K5 TTC7B APH1B PTPN9 FBXW8 ARHGAP27 DNAH9 TEX264 FICD RAD51B EPRS1 PNRC1 RPL30 BRPF1 RAB39B TNS1 ALDH3A2 MTUS2 MAX STRN3 ITGB6 SCAND1 SYK ATXN7 TRABD2A RFC3 ATF5 ICA1L TRIM9 CTPS1 BID PSTPIP2 OSBP2 CD80 KCNN3 BBS2 LRRC10 TRIOBP MVD CCL13 KIN LAMTOR5 FBXO10 DARS1 HES1 PTPRM RAB37 MIDN KRR1 PLEKHA2 DCDC1 GSG1L RBPJ ROBO2 GNAL WIPI1 GPSM3 MAGOHB DYNLRB1 NPM3 UCHL3 PIK3R1 FAM91A1 NELL2 ALMS1 MUTYH LTO1 UQCRB SRPK2 PLXNA3 KPNA5 ZNF304 CHMP7 ZNF350 BTN1A1 SLC4A4 WIPF3 PTGS2 STC2 MITF IRS1 SGF29 SLAIN1 PSMD3 TNIK NDRG4 BCAR3 C1QTNF1 CEP135 GAB1 GOLGB1 DUSP15 SH3PXD2A TBC1D14 CYFIP2 LONRF1 LCLAT1 PDCD4 SAMHD1 SYBU SLIT3 CCDC90B SPRY4 USP11 FMNL3 AMBRA1 WNT11 IFTAP FASN PROK1 ATP6V1D DEDD2 PPP2R5C DAAM1 FEM1A ADD1 RCAN1 TGFA LAMA3 JAKMIP1 CIB2 RAB11FIP5 CEP63 FHOD3 VPS53 PSMD11 SPNS1 POU2F1 MYO1D ABTB2 STARD3NL KSR1 PARP1 TNPO2 STK24 PLEKHG6 OLFM2 DLG5 NDUFAF4 MYLK RBM4B DENND2C NRG1 DRD4 TLE3 MATK LYST ZAP70 TNXB LNPEP DIXDC1 AFAP1 MED15 MAPT NTSR1 ATP1B2 MBIP PCSK5 HOXA9 DOCK10 CCND1 SGTB ZMAT4 SLC6A4 TKT TRAK1 HAND1 COPB1 EGR2 GLRA1 ZNF143 EEF1A1 PSD TRIO HSPG2 TXNDC5 HDAC1 ATG4B SYT5 RCC2 PSMD1 MAP1LC3B PRRT2 KAT5 IL12B NOTCH1 PTCH2 RPS10 GALE WDR74 CCNJ UCN3 HDGF NAT10 LRCH1 PPP1R13B NID2 BEND7 VEGFC CDH7 KCNQ4 MTA1 TAL1 ZNF385B MIDEAS NOTCH4 PTPRS EWSR1 ALG2 VIPR1 PSMA1 RIBC2 PHAX CHRM3 ARHGAP31 BMP1 CITED2 NR6A1 SKP2 C6orf89 DNAJA1 RNF175 PTRH2 STAG1 TLR9 LIMA1 RAB2A PRKCA SCOC TTYH2 TGIF1 SOCS4 F10 CRIM1 TNFSF12 MSRB3 SESTD1 ZNF219 CHLSN RPTOR USP6NL DCPS TBC1D1 PRDM12 RTEL1 ACLY SCUBE3 VPS72 MTMR12 VPS37B PANK1 PNKD SEC13 PCCA WAPL ATG16L1 MINK1 DSCAML1 PDE4DIP MRM3 TEAD1 NR1I2 RAB14 TOLLIP ANP32E MPST ALAD RGS7 ANK1 FYCO1 CACNB4 RELB SORD ADAM8 PIP5K1B TJP1 NTM PSPH SNRPG RCSD1 TRIM41 TNIP1 MYO9B UBTF TMEM132D PAPOLA IRAG1 TUFM DNPEP RAB43 UPF2 MBP SDK1 KCNH2 DEPTOR SHTN1 BAIAP2 CEP120 JAG2 SPEN TSTD2 VAV1 GBP4 SMARCA5 EOMES CELSR1 PRMT6 PPP1R37 ATF2 MAPK8IP3 ABCB1 SREBF1 CATSPERD CLSTN1 RUFY4 DAZAP1 NAB1 SLC2A4 IGSF11 NME2 TCEANC GSAP CPQ ADCY10 SEMA5B ACTN2 FERMT2 PCCB STT3A SNX12 PAK6 BTBD1 ANO2 TSLIG3B COG6 CUX1 BAZ2A ZFPM1 RPP25 NCOA7 KCNAB1 LHX8 DNAJA3 PDE1C TIAM2 ADAM15 AEN PARD3 PPP2R2C MED26 TNF MAPK3 MAGEE1 TDG PCGF3 ARPC1B NTN1 SSBP1 BRSK1 ALX4 ANKRD40 ERBB4 VGLL4 LRWD1 APOA5 KLHL1 MTERF1 LARP4B IGLL5 ZNF862 NEDD4 SACS DNAJC12 S100A14 GRID2 TRPV1 RAPGEFL1 TDP1 TJP3 AMFR CDCA7L RPS23 GUCD1 USP22 PA2G4 TBCC AJAP1 PCP4 PEAK1 TSPAN12 SPATA13 RBM39 SYT2 PAX3 PARP9 DAPK1 SNX30 MADCAM1 PITPNM3 MAP2K5 ZFC3H1 PNOC SCARA3 RHBDF1 ATXN2 PHKB ANKRD45 SYT1 CPSF2 KMT5C VEPH1 RIN3 ARSI VPS52 CEMIP GP9 PPARD NAGK CASP9 ETS1 RP2 LTBP1 USP7 RAMP2 USP42 RABGGTA ABHD16A GTF2IRD1 NAV2 CAPZB EIF2AK2 ASAP2 IGF1R FEZ1 GATAD2B ATP13A2 TBCEL MTHFD1L ENOX1 MAEA B3GNT2 UTP11 BCR NSMF WDR47 CDC14A TP53BP1 PDE5A MMP20 AXL MICALL2 ETV1 FCHSD2 CLEC3B TFR2 TREX2 FOXJ1 TAFA4 KPNA4 ESPNL CTDSP2 HTRA1 UBAP2 CHID1 TPI1 CPNE7 PTEN PIAS3 ACSF2 PSKH1 TRAF7 SYT7 NIN ITSN1 PRKDC IRF2 POC1A ITGB3 POP4 HINT3 ZC3H14 SRSF11 PGAM5 MESD SOCS1 CEP164 FAM20B IWS1 FAT4 EXOSC4 IL1A NVL AVPR2 APBB1 RCOR1 AHRR CAVIN2 COG4 ZNF572 VANGL1 SLC1A2 FEN1 ADCY8 GBA1 EYA4 HJURP SENP6 TUT7 SETD6 MEGF10 POLB SEC16A CAV1 AKT1S1 GNAQ PITPNM2 MTUS1 CDH11 PREP CNOT9 CCPG1 TCF20 NCOA6 KHDRBS2 BEND5 SCRN2 MTDH DEK KRT80 RCAN3 SPRING1 TRIM33 KMT2E G3BP1 EIF2B5 RBM26 CALCOCO2 ITGB1BP1 BACE1 METTL27 SH2D1A TYSND1 TCF12 NEDD9 CARTPT ATP5IF1 SAMM50 TBX19 SMAD4 DHX30 NADK ISY1 ARHGEF2 CRY2 TCHP ANO1 DNM3 NFIA IKZF1 PNPT1 SACM1L LRRFIP2 ABCF1 SH3BP2 NIP7 NCK2 PRKAB2 POU4F2 RPRD1A TBX15 CCDC170 BCL6 ADAM19 CD74 IFT81 WDR4 ARHGEF1 PES1 CLINT1 SOCS2 SF3A1 PKD2L1 PRKCSH PREB SH3BP5L CDC42 MYL12B SLMAP GTF3C4 JKAMP DAP MYOCD SERP1 ACSL6 SLC39A13 TUBGCP2 IL26 NDEL1 WASHC3 KDM4C PON1 PARP10 FBXO32 BNIP1 BBIP1 RGMA CCDC28B NAA50 MEMO1 GMCL1 ATF6B HMGB2 TNS2 SSH1 HSD17B12 SYNDIG1 PLCE1 COMMD5 SH3GLB1 PKD2 DLL1 IL1RAPL1 FBXO17 LYPD6 PSD4 NUS1 PLCG1 FKBP3 SECISBP2L PIKFYVE HMGN4 MYC GATA4 MIB2 PLS3 SETBP1 NEK9 SCNN1A SEC22A PLEKHG5 FGF12 JMY SHCBP1 IVNS1ABP SIRAL2 WFS1 ANKS1A ASXL2 RNF220 GFPT2 C8G AACS RPL28 CA4 SORCS1 FAH PIK3CA NPR2 FAM184A GGACT MRPL11 RNPS1 RANBP3 PARL CHMP2A TMEM140 GOLGA3 KIF15 DSCAM ATG12 SEMA6A ARL6IP5 PRKAG2 CACNB2 PIK3R3 MCM3AP TECR MOG TENM2 STXBP5L CD44 CCDC68 PHYKPL NUCB2 SLC38A1 ZC3HC1 AIMP2 AKAP1 PIK3C2B API5 FHOD1 SLC22A23 EDEM1 SMG5 RING1 DOHH DHX29 JAGN1 SFMBT2 LAMA5 TMEM185A ZFR RASSF1 TNFRSF4 LSM6 ELL3

Column: Table_4.XLSX-4q-Unnamed_2
Caption: sprint exercise 30 min post and 24 h post exercise, identified 7,844 significant DMPs (**Supplementary Table 4a**)  Click here for additional data file
Genes (824): RGS14 TAL1 SYK PSEN1 CACNG3 NFATC1 AKAP1 CTDNEP1 DLL1 AACS ALPK2 SOCS2 PLXNB1 PIK3AP1 PIP5K1B ZDHHC13 ARHGAP24 ERBB2 BAIAP3 TP53BP2 LOXL3 ITPR1 MAP4K5 PRMT6 HIPK2 TAOK1 CASR ANKRD2 TRIO CYP1B1 TSC2 MAL TMBIM6 DUSP3 RGS3 MADD MTCH1 MAML2 ZMIZ1 SLC39A10 ZMYND11 BID SUFU ZC3HC1 PKD2 FGF1 PAK6 MOB3B BLNK PLEKHG3 TNF ATF3 EPM2A SKP2 PLEKHG6 BEND6 CORIN CHUK IL1A KAT5 IGSF11 KANK1 IFT54 CACNA1D SH3BP2 CYFIP2 NUP62 ITSN1 PRKCZ TRAF7 NKD1 LY6G6D ACTN2 EIF4E ITGB3 DBN1 ATF6B RECK PRR5L GCNT2 DAB1 FGFBP1 APCDD1 LRP5 AKAP12 PTPRE ARHGAP4 PSMD12 ARHGAP8 PSMD6 GDF6 SEZ6L CYTH1 RAB11FIP5 CLSTN1 ZDHHC17 GATA1 GAREM1 NADK ASXL2 PSD3 ADAM8 MID2 BMAL1 ARL6 WNT7B SMURF1 PTK2B SCIMP MUL1 DRAXIN PLCG1 PHLDA2 CNGB1 JAG2 ITGA3 TIPE1 GBF1 MVB12B ARRB2 WNT1 LMNA CSNK1G2 IGBP1 MAP2K3 OPRM1 UNC13C DOT1L RANGRF GRAMD4 IRS1 SRI OTUD4 POU4F2 MAGI3 PSMA1 ARL6IP5 ECE1 SLC9A6 PRKCH DLG1 AFAP1 MAPK8IP1 LAMTOR5 RALGPS1 VASN CD44 ARAF ZNF385A MAP3K15 SEC13 UCN3 CDC42 HMGB2 TLE3 CX3CR1 RHOBTB2 IQSEC3 PLCE1 GRIA1 MAP2K1 BDNF SEMA3A NEK6 AGR2 RGS7 FRMD7 ARHGAP12 GOLT1B CACNG4 SCUBE3 NUMA1 ARHGAP23 DSTYK LIMS1 HCLS1 IL1R1 ELF2 ARHGAP20 BRPF1 FSTL3 ESR2 SH3KBP1 MCF2L2 RARA DAPK1 UBTF DRD4 IL20 ADCYAP1 CGNL1 CACNG5 SFRP1 RCAN3 PTEN CDK14 EHMT2 FSTL4 KCNC4 PDE5A STARD10 POFUT1 FXYD4 TAFA4 MFHAS1 PEBP1 LRP4 GATA2 TNFSF12 GNAQ CD74 ARHGEF4 PDE4D GFI1 CASP1 PIN1 ABL1 TRIM33 FICD PSMD11 VEPH1 ALPK1 PDCD10 MAPK11 GRK1 TTC21B LTBP4 DENND1A PPARD MECP2 KSR1 SH3RF2 EEF1D HADH NCK2 AXL TNFAIP3 CISH NR3C2 TBC1D16 ITPR2 RNF213 GORAB NEDD4 RBPMS NPTXR TNR NTF3 RASA3 RTN4 TMEM64 CTBP2 TCIRG1 NTNG2 APOC3 NET1 SGMS1 DAAM2 GPAM SYNGR1 ACKR3 SYT11 MAPK3 TRAP1 ROBO2 PRKN MAPKAPK2 UBR1 KLF14 ROR1 CTDSPL2 CAMK2A LYPD1 ITGA2 PRKAG2 GLRA1 GDF10 ST18 EYA4 LYPD6B HMGCR HDAC7 MET GRID2 SYBU WNT11 DCN SESN2 SEMA6A TRABD2A TMEM131L ARHGEF1 TRABD2B FBXL2 ARHGAP31 MGRN1 SIDT2 MAML1 NEURL1 RYR3 CAPN10 BCL2L2 PTK2 SYT9 SIPA1L1 L3MBTL1 CYP27B1 BCL6 TMEM198 PIP4K2A CRY2 CACNB2 FAIM2 PLA2R1 TNIP1 IL26 PPP2R1A TREML4 SSH1 CNR1 PDCD4 MYO9B TUB SETD9 BRSK1 FXYD3 FZD9 NR2E1 MAP3K3 RSPO2 ABCA7 AKT1S1 TRIM62 MIOS ATP2C1 ULK3 RHOG BCR CTNNBIP1 TLE2 PTN NCAPG2 DAXX PRDM16 PROK1 EYA1 WIF1 BCL3 PIK3CD PID1 ITGA8 CREBBP TP73 WWP2 PTGS2 DEPTOR DEDD2 BACE1 SHH SNX6 KIF26A MTNR1B EGFR DIXDC1 SPINK1 MGLL BMP3 TLR9 RFX4 CAMK2B MTMR2 TTI1 TNIK RHBDF1 ADRA1A CALCR HAP1 FGF2 NSMF DDX3X BICC1 DUSP22 PLEKHG4B PLPP3 CD109 PIK3R1 PCSK6 TRAF6 VAV1 VWC2 GATA4 RGS1 RIPOR2 NR1H3 TMEM237 ADAM9 CCL13 MAP3K10 SLC8A2 RELN KMT5A PSME1 HHIP RNF216 GRM7 MAML3 CLOCK GSK3B FGF9 SLC2A1 ABAT MFN2 HECW1 ANXA5 PTPN3 CITED2 UFM1 SLC6A4 DEPDC5 VAV2 BBC3 SREBF1 HMGN3 ARHGAP26 ZNF423 IL12B TPD52L1 ARHGEF28 IVNS1ABP DLC1 TMEM100 PTPRU EPHA2 PIK3CA NRGN SLIT3 KRAS BUD31 TGFA GNA12 LIFR HTRA1 ICA1 PSD PRMT2 C1QTNF2 SYT1 PREX1 S100A8 CUX2 DNAJA1 NEO1 MAPK8IP3 DNAJC27 ITGA6 ANO1 MAP2K5 SERPINE2 F10 EVC SPRY4 TRIM13 BAIAP2 CAMK2N1 SPRED2 RASGRF1 NCOR2 NEK8 TRIM72 CHERP NLGN4X RSPO1 PSMA5 NOTCH1 YWHAZ SOCS1 RGS7BP JAGN1 ARHGEF7 RPL5 ROR2 SEZ6 GLP1R EIF3A PELI1 RAB26 STARD13 CDH11 PSMC5 IHH MAZ BANK1 PLA2G6 IL10RA DAG1 GDPD5 RFC3 ABR BCAP31 CALR MIF ADCYAP1R1 NTRK1 ADCY8 TAX1BP1 ARF6 BMPR1B GRB2 MCL1 SPATA13 MSX1 SYN3 EMILIN1 JMY NFAM1 STXBP5L TBX18 ELL3 HRH2 SH2D1A LYPD6 MYC CXADR ERBB4 MAP3K4 DUSP6 GRIK2 FOXA2 CACNA1C LRP1 ATP1B2 ARHGAP17 VAPA CHN2 SGK3 RRM2B SKI WDFY1 EPS15L1 CAV1 TP53 ARHGEF37 NRG1 IL18R1 EGFL7 WFIKKN2 CDON SOCS6 PTCH1 CRTC3 NFAT5 FHL2 GDF9 ITGB1BP1 CASQ2 CD300A CLSTN2 CCL11 ARHGEF2 RORA NDRG4 CTNNA1 DPP4 PSMB7 CCKAR LTBP1 NPR2 ADAM17 P2RY6 PICK1 VPS18 SCUBE1 UBA52 PTCH2 PAG1 LDOC1 CNOT9 STRN3 ATP2B1 PPP2R5C PARP1 CYTH3 GRM3 VAMP2 CLU S100B STAM RGS6 LLGL2 SH2B3 PDE6A HMGXB4 GSN SAMHD1 COL1A1 FOXL1 RBPJ PRKAB2 DISC1 HTRA3 DRC4 NLE1 ANKS1A ZAP70 WNT3A KALRN GPR61 MCF2L PDE2A DUSP15 RC3H2 PSD2 AKT3 TRIP10 CD80 GRIK4 FNIP2 RPTOR PCDH17 SMAD4 CANT1 PTPRS SORCS2 WWOX RHOB TP53INP1 CSNK1D FNTA CYLD ARHGAP30 FGF3 PAK2 CARTPT DLG5 SYT7 LDLRAD4 PMEPA1 ATP5IF1 CLSTN3 SESN1 RUNX2 HES1 CACNA2D2 GRB10 SOCS4 MBIP TIMP2 PPP1R13B NMT2 GRK5 ABL2 GRIA3 FOLR1 GPD1L HEYL NPHP4 FURIN SOX10 TMEM101 LIMS2 CD36 TRIM25 ARHGEF3 CAMTA1 SOX11 MMP14 HDAC1 MIDN RGS12 PRKCE PSMD1 PNKD RPH3AL AUTS2 PAX5 FBXL20 PLCB1 GARNL3 MINK1 TELO2 GREM2 GBA1 TAF13 SELENOT GRID1 PAFAH1B1 PDGFB ARHGEF10L SCAI MAGI2 LMO3 CARD10 CCBE1 MAPK7 ARFGEF1 PIP5K1A IGF1R PSMD3 RCN3 GPR21 GRAP2 MAPT RNF220 NGEF TCF7L2 NCAM1 SCYL2 RALGAPA2 PLAT TIAM2 DCC PLEKHA1 FOXP1 NACC2 TAF2 PSD4 RCAN1 HRG PSMB9 PIP4K2C PTPN1 BNIP3 EHMT1 RRS1 NXN PLEKHG5 NTRK2 CYP19A1 FGFR1 PRKCA RASGRF2 GRM5 ZFYVE28 SH3BP4 SH3RF3 CPNE1 EPHB2 PIP5K1C GPC3 IQSEC1 LGR4 NTSR1 PFN2 EGR2 PARP9 GAS2 TFR2 PRRT2 ARHGEF18 GSX2 ARHGEF10 DLG2 JUP SIPA1L3 BAIAP2L1 RAMP2 VEGFC LGR5 WFS1 SULF1 PDE6B PRKCB RPA1 IRS2 STIM1 FBXW11 MTDH RUVBL2 KLF7 NTN1 PSME4 RNF149 CRIPTO DNM2 IL12A ARHGAP35 C1QTNF1 ELANE CAT SEC14L1 MIB2 PPP3R1 PBLD SYDE1 MECOM CDK5 PRICKLE1 MBD3 LATS1 USP34 CPT1A SMOC2 SERP1 ALK GATA5 ARHGAP25 MYOCD EIF2AK2 P2RX4 SIK2 CAPRIN2 G3BP1 NOTCH4 CTF1 FGF12 IFT81 GAB1 FAM53B JUN POR SHANK2 GNAS EPS8L2 GRIN2A PAK5 TRIB2 CDH13 SASH1 GSG1L SH2B1 LARS1 DNA2 RPS27A SCRIB

Column: Table_4.XLSX-4r-Unnamed_2
Caption: sprint exercise 30 min post and 24 h post exercise, identified 7,844 significant DMPs (**Supplementary Table 4a**)  Click here for additional data file
Genes (816): RASA3 NPHP4 ARHGAP31 PSMB7 MYOCD HMGB2 TBX18 LMO3 EPM2A DDX3X PAX5 MAPK7 UBTF GPAM GARNL3 SH2D1A LGR4 FHL2 EGFR CTDSPL2 FOXA2 KAT5 ITGA2 PSMA5 GAS2 MFN2 SREBF1 DLC1 CDK5 GLP1R UNC13C ANKS1A CDH11 BCL2L2 GAB1 FOXP1 TAL1 CAMK2N1 EEF1D PIP4K2C MAGI3 IL26 MTDH PKD2 ABL2 ARHGEF3 GRB10 PROK1 CCL11 GSG1L ITPR1 YWHAZ MAML3 SH3RF2 FSTL4 NFATC1 TLE2 TMEM237 DAPK1 PRMT2 SESN1 ARHGEF37 NUP62 GRIK2 ERBB2 MFHAS1 PRMT6 BUD31 LTBP1 ALPK2 GFI1 IL10RA MAP2K1 ARHGAP23 TRAP1 PDGFB GDF6 BEND6 SAMHD1 NR2E1 PIK3CA SEMA6A LYPD6 PARP1 FNIP2 CD74 APOC3 NLGN4X PSMD3 PSD2 SIPA1L1 TAFA4 JUP SOX11 PLA2G6 SEMA3A MCF2L2 RALGAPA2 ANO1 MBD3 PSEN1 SPINK1 TAOK1 PID1 NFAT5 CTDNEP1 BCL6 HADH SH3BP4 CDH13 TFR2 WWOX EHMT2 MAPKAPK2 KCNC4 IL20 RANGRF RPS27A ARHGAP26 CISH MAML2 LOXL3 LATS1 GRM3 GPD1L WDFY1 PREX1 RFX4 NADK VASN PDE5A ERBB4 EIF3A SULF1 ZNF423 NTNG2 FAM53B GRIK4 PRKCA GRM5 ITGB3 RFC3 TMBIM6 TRIP10 EIF4E STARD13 PLA2R1 TREML4 TELO2 CYLD MTMR2 EMILIN1 F10 GDPD5 TNFSF12 HTRA3 CTF1 PIK3CD BACE1 ZMYND11 SPATA13 MAGI2 BRSK1 PLAT TCIRG1 RAB26 CTNNBIP1 TMEM198 GPR61 OPRM1 CITED2 NMT2 MINK1 CLSTN3 RC3H2 JUN SOCS6 NLE1 ARHGAP35 SYT9 HES1 NRGN RASGRF1 DLG1 LLGL2 VWC2 PIN1 KLF7 LIFR BAIAP2L1 MIOS NR1H3 TMEM64 ABL1 BRPF1 FBXL2 MTNR1B ACTN2 MAPK8IP1 UFM1 CAV1 NOTCH1 RGS12 PDCD10 RRM2B ARHGAP30 NTN1 CARTPT CALR DAXX SHH SYNGR1 TLE3 S100B ARHGAP8 NPR2 POFUT1 DRC4 DCC RGS7BP STXBP5L FGFR1 IVNS1ABP KRAS MADD PTPN1 CD44 SCUBE1 EIF2AK2 RGS6 CD36 DENND1A EGFL7 CANT1 ABR RGS3 NPTXR ARRB2 HMGN3 OTUD4 PTN TIPE1 CCBE1 GRIN2A BMP3 SOCS4 EPHA2 PFN2 MGLL SYN3 PCDH17 PAG1 IL1R1 PAK6 ANKRD2 MGRN1 PIP4K2A VAV1 SNX6 BICC1 UBR1 TMEM131L CRY2 BDNF SELENOT EYA1 RNF213 RCN3 MAPT LYPD1 ADCYAP1R1 AUTS2 BCL3 IL18R1 SYK GBA1 NDRG4 ZC3HC1 ARHGEF18 RGS14 CPT1A PIP5K1B DUSP15 SEC13 SGK3 PRKCZ PAK2 PELI1 SCAI ZDHHC17 WNT11 FZD9 S100A8 GLRA1 SLC6A4 ARF6 GNAS ICA1 TP53 BCAP31 MAP3K3 TAF2 CPNE1 ARHGAP4 GRAMD4 GSK3B BMPR1B RGS7 NFAM1 DRAXIN ARHGAP12 PSMD6 SPRY4 SEC14L1 GREM2 FGF2 PLEKHG4B ITGA6 ITGB1BP1 NEO1 PSMD1 C1QTNF1 PDE4D CAMK2B LMNA WFS1 KSR1 AKAP12 PICK1 CSNK1D ARHGEF28 PSMB9 ARHGAP20 TRABD2B PRKN PLCE1 TRABD2A NCOR2 TGFA PPP1R13B RUVBL2 RRS1 SEZ6 FGF12 ROR2 MYC SLIT3 RPTOR ITSN1 DUSP22 GOLT1B CHN2 RPA1 PTCH1 CACNB2 MCF2L PIP5K1C GNA12 P2RX4 STARD10 TNIP1 ADAM8 ABCA7 WFIKKN2 WIF1 NR3C2 NACC2 CREBBP SYBU RCAN1 NTRK1 L3MBTL1 PTEN SIDT2 CDK14 GRIA1 MOB3B PBLD IRS2 MVB12B PRKCB TCF7L2 ATF6B SESN2 BAIAP2 CAMK2A PLXNB1 PRRT2 SMURF1 GSN ARHGAP25 NXN SYDE1 CLOCK CACNG3 PRKAG2 CYFIP2 NEK8 EGR2 SORCS2 PEBP1 EPS15L1 PLPP3 IL1A ROBO2 DISC1 ATP5IF1 MET LTBP4 NEK6 HRH2 TIAM2 KANK1 MAL ULK3 FGF3 RBPMS JMY FBXW11 AGR2 COL1A1 TRIM13 PPARD HDAC1 CACNA2D2 TNF RSPO1 RNF216 ARHGEF7 NCAM1 BCR GATA5 SH3BP2 DEDD2 MAP2K5 ARHGAP17 ZDHHC13 TRIM33 NTRK2 DAAM2 CRTC3 ELANE VAMP2 EVC VEPH1 FOXL1 SKI SERP1 HCLS1 PTK2 ITPR2 PRKCE DUSP6 ACKR3 PSMC5 ALK TRAF7 PRKCH CD300A RTN4 SCRIB GRAP2 PSME4 MIB2 FNTA SSH1 PTPRS AFAP1 LDLRAD4 GSX2 EPHB2 ELF2 KLF14 AKAP1 PTPRE SCUBE3 PPP2R1A FGF9 LRP1 CX3CR1 ELL3 PTK2B TRIM62 CRIPTO ASXL2 RAMP2 CASP1 ADCYAP1 STAM PIP5K1A ARHGEF2 GRM7 VAPA MECOM WNT1 PSD WNT3A GATA2 CAPN10 MAP2K3 MBIP PRDM16 PDE2A RHOBTB2 MMP14 ZMIZ1 DSTYK TRIM72 TTC21B ANK3 IRS1 NRG1 G3BP1 PRKAB2 TNIK RHOG DPP4 USP34 IGSF11 BNIP3 RORA SH2B1 HMGXB4 SMAD4 RNF149 ABAT CNGB1 HTRA1 PDE6B CACNG5 MAPK11 DNA2 CACNG4 PSME1 SEZ6L RIPOR2 DLG2 LGR5 GCNT2 PIK3AP1 ROR1 RALGPS1 DAB1 PDE6A SCIMP SH3RF3 CCL13 SOX10 EPS8L2 SH2B3 TAF13 DRD4 HAP1 IHH SETD9 NKD1 LYPD6B DLG5 VPS18 ADAM17 SLC9A6 DNAJC27 NSMF JAGN1 APCDD1 TIMP2 FBXL20 KALRN CAT PDCD4 PNKD GPC3 CD80 SPRED2 CASQ2 SUFU GDF9 CYP19A1 TP73 DNAJA1 RCAN3 FICD MAP3K4 CASR GATA1 ITGA8 SCYL2 DUSP3 TRIO TRIB2 LY6G6D CXADR HRG JAG2 CDON PSMD11 SGMS1 RHOB MIF ARAF ARL6 CNOT9 NEDD4 TTI1 BBC3 MUL1 CD109 BID DNM2 RELN RBPJ SIK2 CUX2 FAIM2 VAV2 SRI CTBP2 NOTCH4 CDC42 TAX1BP1 CLSTN2 MID2 STRN3 MAP3K15 SYT7 SYT1 FURIN MAML1 IFT81 TMEM100 ARHGEF10L PRICKLE1 RARA KMT5A RSPO2 GORAB FGF1 IQSEC3 FGFBP1 MECP2 ARFGEF1 CAPRIN2 GPR21 NEURL1 ADCY8 CAMTA1 IL12A GBF1 CTNNA1 AXL MIDN IGF1R LARS1 POR SOCS2 SLC39A10 IQSEC1 NUMA1 ANXA5 GRK1 FSTL3 PLCG1 TNR GRID2 PPP3R1 EYA4 CARD10 PMEPA1 TRAF6 SHANK2 GRID1 DEPTOR ARL6IP5 SOCS1 DCN RPH3AL SKP2 PSD4 ARHGEF4 FOLR1 ZAP70 LIMS2 CGNL1 NTF3 AACS RGS1 KIF26A DIXDC1 NET1 ZFYVE28 BANK1 MYO9B CYP1B1 SLC2A1 CACNA1D PARP9 DEPDC5 BLNK PSD3 ATP2C1 PTCH2 BMAL1 UCN3 DLL1 PSMA1 PAFAH1B1 ITGA3 AKT1S1 GRK5 PIK3R1 HEYL HIPK2 FRMD7 LDOC1 TLR9 HHIP TNFAIP3 RPL5 ARHGEF10 P2RY6 MCL1 ARHGAP24 RECK MTCH1 SERPINE2 CLU CHUK NCAPG2 NTSR1 RNF220 C1QTNF2 IGBP1 CNR1 BAIAP3 ZNF385A ADAM9 RHBDF1 MAPK3 MAP3K10 PTGS2 POU4F2 EHMT1 SIPA1L3 MSX1 TP53INP1 TMEM101 CYP27B1 PLCB1 VEGFC PLEKHA1 CYTH1 PTPRU CHERP IL12B NGEF SYT11 HMGCR GRB2 CALCR ADRA1A HECW1 ST18 TP53BP2 TPD52L1 MAP4K5 PAK5 TSC2 CACNA1C UBA52 PLEKHG3 NCK2 WWP2 TRIM25 ARHGEF1 PRR5L MAPK8IP3 LIMS1 PSMD12 GDF10 SH3KBP1 TUB PHLDA2 ALPK1 ATF3 PLEKHG5 RAB11FIP5 IFT54 PPP2R5C DBN1 DAG1 LRP4 DOT1L GATA4 ESR2 RASGRF2 PLEKHG6 SMOC2 AKT3 WNT7B CYTH3 PCSK6 SASH1 HDAC7 LRP5 SLC8A2 CSNK1G2 MAZ LAMTOR5 RUNX2 SFRP1 GNAQ CLSTN1 GRIA3 CCKAR GAREM1 PTPN3

Column: Table_4.XLSX-4s-Unnamed_2
Caption: sprint exercise 30 min post and 24 h post exercise, identified 7,844 significant DMPs (**Supplementary Table 4a**)  Click here for additional data file
Genes (375): PAX5 LAMA5 PTCH1 GATA5 NRCAM NRP2 ABL1 CDH4 GPC3 TENM4 SSH2 SLC9A6 ATP8A2 ARHGEF2 TDRD7 TFCP2L1 KCNQ4 MAPK3 SERPINE2 ECE1 NDEL1 RXRA HDAC1 TNNI1 DLL1 ZMIZ1 CAMK2A TRIM46 COQ8B COL18A1 CAPZB CHUK NDRG4 PLXNB1 FOLR1 ADAMTS16 ZBTB17 MET GREM2 SLIT3 RAB23 PTK2 TBX19 C1GALT1C1 MTSS1 LRP1 CDON TRIM13 CRIPTO SLC6A4 ADD1 RING1 DLC1 PLEKHA1 MYBPC3 SLC39A3 RCAN3 ZFPM1 SIDT2 RHOBTB2 RP2 PAPPA2 EYA4 LUZP1 ARHGAP35 TENM3 FGF9 AFG3L2 PRKX ZNF22 DOCK10 CDC42 SHH RBFOX2 E2F5 BAIAP2 ABR PID1 SRCIN1 ARHGAP12 SCARA3 WEE1 CDK5 RDH10 CDH7 ELN HOXB4 ANKRD11 SYK MMP13 HRH2 HTRA1 IFT54 HAND1 HES1 RARB CITED2 GNAS NEK8 HHIP TRAF6 PLXNA1 SMAD4 DNM2 EPHA2 GRHL2 CDH13 PAFAH1B1 CCM2 WDR1 FRAS1 ITGB3 DSP DBN1 PARD3 MYO7A MYF6 CTNNA1 LRP5 NR2E1 ETV7 PAX6 ABLIM1 ROR2 RBPJ ALPK2 SHROOM2 CDH12 ERBB4 MICALL2 FAT1 PAX7 ARID5B WNT7B GPM6A WNT2B MYOCD ITGA2 FEZ1 KRAS APBB1 ASXL2 GATA4 WASL KLF7 MED12 SSH1 GRB2 VEGFC SUFU NUBPL EPHB2 ITGB4 HIRA LHX4 PSEN1 LRP4 BCOR GNA12 NOTCH1 RELN LATS1 SGPL1 JAG2 MYC RUNX2 BCAR3 KRT18 PTEN BMPR1B FERMT2 DLG5 TBX15 RAB25 COL7A1 CYP1B1 DCC FOXA2 CSGALNACT1 SMPD3 MYOM2 SDC1 TSHZ1 CDH11 FOXL1 S100B OBSL1 PCSK5 KDM2B FANCC AKT3 DAG1 TUFT1 PTN CREBBP FOXN3 SIPA1L3 BCR SOX10 CCDC154 MFN2 COL1A1 COL14A1 FOXD3 BBS2 BPNT2 LHX8 PROM1 DGCR6 GBA1 LGR4 PHLDA2 NFATC1 STRADA STARD13 RHOB POLB NRG1 EYA1 CACNA1C WNT11 SATB2 SH3PXD2B GLI2 PCDH8 CCKAR CELSR1 GAS7 EMILIN1 KIF20B FAT4 TBCD SKI NTN1 WWOX RARA COL23A1 HES7 NTRK1 WNT6 CCL11 DLD LAMA3 BDNF WNT1 AQP5 RECK SLIT1 AXL HIPK2 SOX1 PALB2 HOXA9 EPB42 JUN TBCC HOXC4 ITGA6 PBX1 ANK3 MYOM1 ANTXR1 CCBE1 COL1A2 TRAK1 SCRIB MAP6 MCAM LIG1 MYCBP2 DSCAML1 COL20A1 GATA2 BRSK1 AGR2 CYFIP2 CTNNBIP1 IQCE FGF3 PNPT1 MSX1 NTF3 CDH22 SEMA3C MYLK PAX9 NKX2-8 DLG1 NTNG2 ROBO2 PAX3 FERMT3 CTSZ RAB10 CASR SSBP3 EOMES COL13A1 NR5A2 IHH TP53 LRIG3 SP9 NIN DSCAM EXT1 PEAK1 CUL1 AIRE DCN FGF2 TNIK LBX1 FOXD2 MIB1 ZFPM2 FGF1 CFAP418 GORAB NOTCH4 NTN5 PKD2 FGFR1 SHTN1 SERPINB5 NLE1 BCL6 ALDH1A3 TLE3 WNT3A ADM SOX11 TBX18 PHACTR1 SHANK2 HSPG2 HEYL ITGA8 PLXNA4 FMN1 PALLD LHX9 ADAM8 MTHFD1L PARVA ALX4 SGK1 UBE4B TMEFF2 CLU DNAAF19 NSD2 VIT ADARB1 MMP20 SETD2 MMP14 EGFR ATF2 RAB1A GSX2 CTNNA2 SFRP1 MINK1 NFIB RSPO2 SEMA6A RIPK4 TLE2 SEMA3A KIRREL3 SLC24A4 STK24 SERP1 SSBP1
